Paper: PMC10688992
Source: Rummagene, which extracts columns of genes from supplementary tables. Genes are given as human symbols even where the study used another organism, and not in the table's order.

Column: jci-133-168277-s061.xlsx-Supplementary_Figure_2E-Unnamed_0
Caption: Supporting data values
Genes (8): C3AR1 C5AR1 C5AR2 CFP CR1 CR2 ITGAM ITGAX

Column: jci-133-168277-s061.xlsx-Figure_3G-Unnamed_0; jci-133-168277-s060.xlsx-Supplementary_Table_6-Unnamed_0
Caption: Supporting data values
Genes (24): BAD BAK1 BAX BCL2 BCL2A1 BCL2L1 BCL2L2 BIRC5 CASP1 CASP10 CASP2 CASP3 CASP4 CASP6 CASP7 CASP8 CASP9 DIABLO MCL1 TNFRSF10A TNFRSF10B TNFRSF10C TNFRSF10D TNFSF10

Column: jci-133-168277-s060.xlsx-Supplementary_Table_2-Gene
Caption: Supplemental tables 1-6
Genes (33): ATR C1QBP C1RL C1S C2 C3 C3AR1 C4BPA C4BPB C5 C5AR1 C5AR2 C6 C7 C8G C9 CALR CD46 CD55 CD59 CFB CFD CFH CLU CPN1 CPN2 CR2 ITGAM ITGAX MASP1 MASP2 SERPING1 VTN
